Source: Rummagene, which extracts columns of genes from supplementary tables. Genes are given as human symbols even where the study used another organism, and not in the table's order.

Genes (71): ACADM, ACO2, ACP3, ACR, ACRBP, ACRV1, ACTL9, ACTRT2, AKAP4, AKR1B1, ATG3, ATP1B3, CA2, CCIN, CCT2, CD46, CFAP276, CFAP52, CPT2, CPVL, CTSF, CYLC1, DIABLO, DSTN, DYNC1H1, FHL1, FNDC8, FUCA1, GARIN3, GARIN4, GGH, GLB1L, GOT1, GPI, H2AC1, HNRNPF, HPRT1, HSPA5, IZUMO4, KPNB1, LAP3, LRRC37B, LYZL1, LYZL4, MARS1, OTUB1, PGAM2, PITRM1, PRDX6, PRSS12, PRSS37, PSMD11, RAB1A, REEP6, ROPN1B, SCPEP1, SFN, SOD1, SPACA3, SPATA31F1, SPESP1, SPINK2, TEKT5, TGM4, THNSL1, TKTL2, TMEM190, TUBA3C, VARS1, VCP, ZPBP
Column: wjmh-42-71-s005.xls-Table_S4-Unnamed_2
Caption: Supplement Table 4Gene ontology terms for biological processes. For each protein candidate, the gene ontology terms were retrieved from the UniProt database and were grouped according to their relationship

Paper: PMC10782124
